Source: Rummagene, which extracts columns of genes from supplementary tables. Genes are given as human symbols even where the study used another organism, and not in the table's order.

Genes (36): ALDH4A1, BLTP2, CEP104, CYP1A1, ESRP2, FAAP100, FASTKD3, GAL3ST1, GDAP1, GMEB2, GOLGA1, GOLGA2, GPAA1, HAUS4, L2HGDH, MPG, NOP56, NUCLEOLIN, PDF, PIK3C3, POLR3B, RCC1L, SERPINF1, SETD7, SPG21, THNSL2, TMED2, TMEM131, TOPORS, UACA, UBLCP1, UEVLD, WDR41, XPOT, YARS2, ZFYVE26
Column: Data_Sheet_1.docx-4-Symbol
Caption: length of 548 bp have been assembled. contig and unigene data are outlined in **Supplementary Table S1**  Click here for additional data file

Genes (6): CYP1A1, FASTKD3, PIK3C3, POLR3B, TOPORS, UACA
Column: fgene-11-00714.nxml--Symbol
Caption: P450 1A1 (CYP1A1), and Uveal autoantigen with coiled-coil domains and ankyrin repeats protein (UACA) (**Table 2**)  Positively selected genes associated with immune from InnateDBPOLR3BPIK3C3TOPORSFASTKD3CYP1A1UACA

Paper: PMC7393255
